Paper: PMC4546689
Source: Rummagene, which extracts columns of genes from supplementary tables. Genes are given as human symbols even where the study used another organism, and not in the table's order.

Column: pgen.1005467.s002.xls-Variant-Position
Caption: MTC samples, which all exhibited wild-type RET, HRAS and KRAS. These are listed in **S1 Table**  Overall Ampliseq results in the entire medullary thyroid cancer (MTC) cohort.(XLS)  Click here for additional data file
Genes (18): KDR SMAD4 ATM JAK3 VHL KIT KRAS EGFR PTPN11 CDKN2A BRAF STK11 HRAS MET APC RET CDH1 MLH1
